Paper: PMC11041666
Gene lists read by software from the paper's tables and supplementary files (Rummagene). Names were converted to human gene symbols, whatever the organism studied; row order is not kept.

Column: 44161_2023_294_MOESM1_ESM.pdf-5-Human
Genes (8): NEBL, FYCO1, SYNPO2L, PDE4DIP, MYZAP, NLRX1, EPN2, NRAP

Column: 44161_2023_294_MOESM3_ESM.xlsx-Supplementary_Table_9-Unnamed_3
Genes (818): ENO3, SYNPO, NNT, UPP2, STAM, KMT2D, MOCS3, KCNH7, ANXA2, PERM1, VDAC2, NPM3, UACA, CDH2, ATP2A1, APPL1, FN1, PURA, HSPB1, FYCO1, EPRS1, DYNC1H1, VWA5A, COL3A1, SYNPO2L, MYBPHL, COL15A1, CDC42, HCN1, TCP1, KCNJ3, ARCN1, PDE3A, HNRNPA3, ADCY6, C1QB, HSPA12B, SATB1, PPP1R12B, DPYSL2, RABGEF1, DHRS7C, C3, OTUD4, SERPINC1, SLC25A22, TEFM, NDUFV2, MYO18A, DDX5, NUP160, PHACTR4, SIRT3, PDIA6, PDPR, GPT2, ABCD1, ACAD9, NDUFS2, LONP1, UQCR10, ALB, TMA7, IDH3G, COPA, SLC25A20, AP2B1, ELP2, SLC4A3, SLC2A4, GIMAP8, CCT4, ABCB7, RBP4, RPS14, COL4A2, NPEPPS, ITM2B, COX7A2L, VCL, ERC1, MYOM1, CILP2, PRPH, PIK3R4, CTNNB1, PSTPIP2, CACNB1, DNAJA3, MICU3, ATAD1, NOA1, NES, TLN2, OGDH, VCP, HNRNPM, HSPD1, LRRC40, TFRC, SPTBN1, FBN1, THBS4, CPT2, ITIH1, EIF3G, HP1BP3, AFG2A, AK1, SLC4A7, GSN, MGST3, PDE4DIP, NDUFS5, GET4, ECM1, LMNB1, SLC35F6, EIF3H, SNX2, CHCHD3, SOD2, MYL4, RPL31, RAB2B, CFB, UNC45B, CTNNA1, MCM5, RBM39, RALGAPA1, PFKM, FYB1, ENO1, COG7, STK39, HHATL, NDUFC2, CHD2, NDUFAB1, LAMB1, UQCRB, CAV2, VWA8, POPDC2, CLINT1, COPG2, FITM2, YWHAZ, KPNA3, NBR1, LETMD1, CANX, RPL24, SNTB2, CDIPT, ZC3H13, ACSL6, IRF2BP1, HSPG2, PI4KA, FGA, KCNJ5, HDAC10, AHSA1, PKM, NDUFS7, CAV3, ACACB, SCAF8, ARHGEF17, RAB6A, NDUFA11, PCM1, RANBP2, DNM1L, ABCD3, CNOT1, COQ10B, FCGR3B, DDX21, EIF3I, CYB5D2, PRKAA2, PAWR, CKAP5, RPS4X, PNP, EIF3L, FLOT2, TBC1D1, SERPIND1, TRIM58, UBE2D3, CACNB2, AK4, ATP12A, ITCH, CLTC, TOP2B, DYNC1LI1, PXMP2, TBC1D4, RPL23, FRY, CSF1, ARHGAP18, EPN3, CKAP4, MYOZ2, SCCPDH, NDUFS8, SLC12A7, NLRX1, WWP2, ARFGEF2, FERMT3, GCOM1, NUP85, PTGR3, CP, EEF1A2, NOS1AP, PDK1, APOOL, UQCR11, CCT2, IPO5, AP2A2, AHCTF1, MRPL21, MYH9, COBL, NDUFV1, DNAJA2, BAX, SPTLC2, ATP1A1, EIF3E, UQCC1, SLC35A1, MT-CO3, MACF1, SORBS2, APOB, EMC1, MBL2, CACNA1D, CLASP1, GLI2, TMEM143, KTN1, FLNC, LRBA, EIF3A, UBAP2, RABGAP1L, CAP1, SORBS1, TOR1AIP1, FBL, F10, RPS25, MYH11, SPTB, PTBP1, HUWE1, HNRNPU, STRN, SERPINH1, ARL8B, DST, EXOC6B, MTR, MYH7, CAPN1, ALDH18A1, LIMCH1, RAC1, SGCA, FMR1, NEXN, LRRC10, NACA, MOSPD2, COL14A1, HK1, PRKAG1, SERPINE1, TLN1, INF2, RAB14, SUN1, PELP1, DBT, GSK3A, DOCK1, PSMF1, EIF3D, BAG3, MMS19, XPO1, PRKACA, CCT8, C1QA, FAM171A2, SMC5, NPL, FLNB, RPS2, SMURF1, NUFIP2, MTMR1, MRPL41, F5, HNRNPK, PPP6R2, TENM3, HNRNPCL4, JAGN1, CDC23, ECHS1, GLIPR2, MYH14, PHKA1, COX6C, COX7C, SLC25A51, YKT6, NCCRP1, KCNIP2, SLC25A42, ECI1, KCND3, PABPC1, XRRA1, DNAJC19, OXSR1, XPO5, GPX3, MKI67, COL6A2, JPH1, RRBP1, NCOA6, FUNDC2, JUP, RYR3, MSN, BIRC6, DGLUCY, PHB1, GHITM, TECR, HARS1, MRPL39, AKAP5, MRPL43, PKP4, RPS18, CACNA2D1, EPPK1, ACSS1, MDH2, DARS2, ACTN1, GBA1, GRN, HSP90AA1, ANK3, POF1B, PLG, USP10, XRN2, CRNKL1, HGS, PON1, EIF3C, PLIN3, DPEP1, PHLDB1, PICALM, HK2, MGLL, MYEF2, LMF2, HSP90B1, AK3, KPNB1, ANKRD13A, CAV1, POPDC1, HRAS, ART3, RFTN1, SFN, RARS2, TECRL, IMMT, IVD, SCMH1, UHRF1, MDH1, ANK1, EIF3M, CCT6A, KCNK3, FASTKD4, TMEM33, RPN1, GJA5, SLC25A5, PLCG2, VIM, CNIH4, RPL12, RPL13, TARS2, NEFL, SNRPA, LEMD3, RPL11, TMCO1, SUCLG2, LGALS3BP, KIF16B, PRDX1, SLC8A1, CLASP2, ATP1B1, PLSCR1, NCBP1, DLD, DLAT, ABLIM1, PDE6A, FHOD1, VTN, GOT2, SCP2, ACAA2, RPN2, MON2, PRKAR1A, EIF3B, ELAVL1, DHX9, CCT7, PITPNM2, SLC25A31, KEAP1, DYSF, CSNK1A1, RNF128, LAMC1, NUCLEOLIN, RAP2C, PPP2R1A, ARFGEF1, NRAP, TPTEP2-CSNK1E, PTCD3, TSLIG1, SFTPA1, ATP5F1B, CALM3, COG5, ASPN, MTUS2, FHL2, AGPAT3, EHD2, UBR4, PCLO, ACTA2, DTNA, ARHGEF18, COPB1, DNM2, ELN, CNN1, TUBA1A, KIFC3, OPA3, OBSCN, EHBP1, SBF1, NDUFB7, KCNJ11, DNM1, SUCLG1, EHD1, EPB42, NUP107, RHOT1, ERO1A, DOCK9, GJC1, ANAPC5, BAG2, CTNND1, IL10RB, CCT5, SACS, LNPEP, PGAM5, NDUFB8, CORO1A, A2M, HSDL2, MMAA, NUDT13, ASAP2, MAPRE2, MTDH, CREB1, DDX3Y, CPT1A, YME1L1, CLU, MYBPC3, COL4A1, RYR2, MYH7B, GJA3, AARS2, SAFB, MRPS10, USP25, GPX4, TUBG1, STIM1, COX20, NUP155, TH, MTOR, SUN2, CCPG1, PDK2, H1-0, APOA1, TNS2, ABCF3, GOLM2, KCNQ1, ANK2, LCLAT1, BGN, ECHDC2, FLOT1, CAMK2A, BAG6, APOE, COMMD3, EHBP1L1, AP3S2, TJP1, LAMA5, ITPR3, MBNL1, ERMP1, SDCBP, PCNT, FGG, FHOD3, RPL26, LPL, MLIP, NDUFAF1, RABEP2, RPS17, GCDH, THBS1, COQ6, ATPAF1, IQGAP1, TMEM14C, TRPV4, RBM26, LAMA2, SLC16A1, PPM1K, PAM, PPP1R3A, SMG7, BSN, C1R, PCBP1, MCCC1, ABCB10, ABCC9, DDX19A, YBX3, GNPDA1, MED30, RAB21, EPB41L5, GNB2, ARNT, COL6A1, MAGED1, CPT1B, SMARCC2, PGM5, TXLNB, TBC1D15, CYSTM1, TJP2, NADK2, USP24, GLRX5, CASQ2, CAND1, ABCA8, COQ5, ETFB, MRPL22, PRKACB, SPTAN1, DYNLL2, NEDD4L, ST20-MTHFS, STOML2, CMPK1, SSPN, DCLK1, COPG1, ATP6V0A1, SRP68, PTGES2, HNRNPH1, ITIH2, ITIH3, LMNB2, PPP1CB, EPB41, HSPB6, STAT3, SMTN, CARM1, RPL6, FUBP1, TBC1D10B, TIMM17B, HCFC1, FAM131A, UQCRC1, SAMM50, KCNJ18, AKAP9, EPB41L2, MYL2, HEXB, FABP3, ACTG1, AMBRA1, MPP7, PTBP2, MFN1, NCOA5, NME2, DNAJC11, MCCC2, DSG2, TUBGCP2, CNTLN, FLNA, CAND2, FITM1, SAFB2, CAT, SURF4, AIFM1, HSPA9, DPH2, MRPL50, INPP5D, CCDC27, ERLIN2, CDC27, RPS13, MPV17, SLC4A1, SPG7, MRPS21, GOLT1B, GPD2, DVL1, SGCG, CCDC186, CAPZA2, MYL3, MPZ, SRSF10, TMEM259, AQP1, HACD1, UBE3C, PRKAR2A, EIF3F, MVP, HSDL1, DDX41, PDHX, UBXN8, TINAGL1, HAL, LUC7L2, SNTB1, SDHB, NID1, NUCKS1, ERC2, THOP1, PTCD2, C1QC, CMYA5, SLCO3A1, SNX3, LRPPRC, CDS2, HPR, STAT5A, BAIAP2, CDKN2AIP, PARK7, EPN2, TMEM38A, COL6A6, VKORC1L1, ANAPC7, MYO1C, NDUFS4, DAD1, CHCHD6, SERPINA3, AFG3L2, LAMB2, PRDX3, NDUFV3, PLN, CYB5R3, RPL35A, RYR1, LAMTOR4, NRBP2, CCT3, GNAI2, HOMER3, NUP188, DDX3X, ACAT1, NDRG2, NUMA1, CACNB3, LRRC59, EIF4G2, ARID1A, GPATCH2L, EIF4A1, PKP1, SPTA1, COMMD7, COX6A2, ARF4, TRIM7, AQP7, SQSTM1, USO1, PPP2R5B, ATP6V0A2, HDLBP, CACNA1C, EIF4G1, DNTTIP2, SLC27A1, TACC2, HNRNPL, PRKD2, PARD3, OPA1, EEF2, ME1, COX7A1, CUTC, NFAT5, VPS13A, TNPO1, LMNA, DMD, SDR39U1, SUPV3L1, TNNI3, NPRL2, SEC61A1, ZFP57, MRPS22, RPS27A, ATP5F1A, CSE1L, PDLIM5, SLIT1, SMIM5, RPS6KB2, MYH1, ATP6V0D1, NDUFB6, MYADM, HIRA, RALY, FERMT2, NDUFB3, OXCT1, CAPRIN1, DCTN1, NPPA, KANK2, RHOT2

Column: 44161_2023_294_MOESM3_ESM.xlsx-Supplementary_Table_9-Unnamed_4
Genes (873): MCCC1, UBXN8, NDUFB8, ECHS1, CAV1, LRPPRC, PRKACA, CCT8, TUBGCP2, ABCB7, FHOD1, NPEPPS, JAGN1, STAT3, LONP1, PI4KA, CAV2, PDK2, TACC2, KCNJ5, SERPINH1, F5, XPO1, RABGEF1, BLTP1, COL6A1, UBE2D3, SLC12A7, ACTN1, RAB14, CPT2, TMEM38A, RPS25, GOT2, RPS7, SCAF8, SUCLG1, ERC2, AGPAT3, EXOC6B, EIF3B, NADK2, POPDC2, AQP7, PIK3R4, MTDH, GNB2, RBM26, RIPOR1, NDUFB6, NDUFC2, SLC16A1, YKT6, SSPN, DPH2, ENO1, CNOT9, MTR, EPN3, CCT6A, UQCR10, CLASP1, CLTC, CUTC, JUP, HAL, HCN1, DYSF, NUP155, SLCO3A1, RPL24, DHX9, GLIPR2, MYO18A, NIPSNAP2, KCNJ11, ATP2A1, HSDL1, KCND3, LUC7L2, MCM5, SDCBP, EIF3I, ANKRD13A, SLC25A22, PLCG2, PABPC1, ERLIN2, HK1, SLC25A5, EIF3L, RPN2, C1QB, RPL13, FRY, GOLM2, NPM3, TBC1D1, A2M, SORBS1, SMC5, BAX, HNRNPA3, LMF2, DVL1, PTBP2, COX6A2, FBL, NCBP1, FITM1, OTUD4, HOMER3, SACS, EEF1A1, PRPH, FAM131A, NUMA1, XRN2, MYH11, RPS4X, NUP107, NEBL, HP1BP3, PTGES2, LRBA, PDE4DIP, PHB1, CKAP5, HSPB1, ITIH1, VCL, HSP90B1, CDC42, TEFM, AK1, HSD17B8, DDX21, SNX3, SLC2A4, SMURF1, BAG6, SOD2, PLG, CAT, PCBP1, SYNPO2L, SDR39U1, DNTTIP2, EIF3M, NUP188, BGN, ARHGAP18, YBX1, EIF3G, LMNA, SERPINC1, IL10RB, GJA5, LAMA2, HIRA, PCNT, FH, ATP6V0A2, TLN1, ELN, RPL35A, RALY, MYL4, GOLT1B, AFG3L2, ITM2B, NEXN, RAB2B, MYOM1, ECM1, STAT5A, KANK2, SLC27A1, RPS14, COX6C, GPD2, ERO1A, LEMD3, RPS2, NDUFS4, RYR3, ARCN1, PON1, NUDT13, JPH1, TH, NPRL2, COL15A1, VCP, RPS13, NBR1, CAPZA2, STAM, PDLIM5, SRSF10, SFTPA1, GNPDA1, IRF2BP1, CLU, ABCC9, APOOL, AK3, RPS15A, GBA1, DNAJA3, COMMD7, LAMB2, SLC35A1, GET4, SORBS2, PPP2R1A, LRRC59, APOB, RMDN2, SCMH1, CALM3, FYB1, NACA, DSG2, PARD3, HDAC10, SNTB2, ABCF3, SLC25A51, CDKN2AIP, NDUFS5, PLPP3, LCLAT1, CACNA2D1, NUCLEOLIN, EIF3E, RBM39, SUCLG2, HSPA12B, MYH9, CLINT1, GJC1, RFTN1, CTNNB1, TMA7, ECPAS, FERMT3, DAD1, MYH14, RPL27A, HUWE1, NCCRP1, UQCRC1, MDH1, EHD1, GUCY1B1, USP24, CDC27, STK39, TNPO1, HSPA9, FHL2, RPN1, DYNLL2, SREK1, MYZAP, VTN, RYR2, PNP, VDAC2, MACROH2A1, HDLBP, RPS17, PLN, DLD, APPL1, CACNA1D, DNM2, HEXB, MYH7B, ACAA2, LAMTOR4, KCNJ3, PRKAG1, PITPNM2, ITIH2, AHSA1, BAG2, EIF4A1, KIF16B, MT-CO3, PTCD2, RALGAPA1, LGALS3BP, TECRL, SCCPDH, BIRC6, DBT, EHD2, STOML2, AQP1, DYNC1LI1, PARK7, CDS2, KTN1, NUFIP2, PRXL2A, KCNQ1, ENO3, LRRC10, LPL, SUN1, PRODH, AP2A2, RPS27A, NUP160, CSE1L, RPL23A, MYH1, CAND2, HSP90AA1, MYL2, SIRT3, PPP6R2, COPA, COX7C, CNN1, COG7, PURA, C1QC, SPTB, RPS24, KMT2D, AP2B1, COL4A1, ANAPC5, SDHB, CNTLN, GJA3, EEF1A2, NCOA5, MVP, COG5, NPPA, RNF128, AKAP9, CYB5D2, RHOT1, SNTB1, TMCO1, SUPV3L1, MOSPD2, PDPR, C3, PPP2R5B, F10, MRPL23, EPB41, COL4A2, YME1L1, ARFGEF1, SGCA, PPP1R3A, DYNC1H1, NEDD4L, LAMB1, AKAP5, PCM1, SMTN, AIFM1, PKP4, ALB, FMR1, YBX3, ANXA2, ABCB10, POPDC1, GSK3A, PRDX3, UBR4, HNRNPC, FUNDC2, FLOT1, RAC1, RPL26, TRIM58, SNRPA, RPL27, FASTKD4, GSN, PXMP2, DARS2, CYB5R3, RPL6, ASPN, PSMF1, HP, SMIM5, PUM3, AHCTF1, TNNI3, XPO5, MDP1, USP25, CACNB1, MGST3, TBC1D4, TOP2B, GCN1, CNOT1, HNRNPU, ELP2, NOS1AP, MMS19, HK2, CSF1, TJP1, ANAPC7, SMARCC2, EPRS1, MMAA, MRPS10, NEFM, ANK3, H1-2, KCNJ12, EPB41L5, DOCK1, MTUS2, RPL7A, KCNIP2, DLAT, COPG2, FLNB, UBE3C, CSNK1E, MRPS21, CHCHD6, SLIT1, ARFGEF2, ECHDC2, ZC3H13, AARS2, CDC23, CACNA1C, CCPG1, PPP1R12B, TMEM143, FAM171A2, NPM1, MACF1, MYADM, MED30, RYR1, HNRNPK, GCDH, TCP1, ANK1, FITM2, ART3, EPB41L2, DDX41, SLC4A3, PDE3A, ACACB, PLSCR1, CP, SLC25A20, MLIP, RPS18, MRPL21, MT-ND4, PLIN3, NDUFS8, ACAT1, NPL, FGA, PHKA1, OPA1, THBS4, SQOR, NDUFAB1, GPX3, PRKACB, TLN2, CCT5, PRKAA2, HSPB6, ECI1, PFKM, SMG7, CCT3, COQ10B, IMMT, DNAJC19, PICALM, RAB21, CAP1, INF2, HNRNPM, DOCK9, NT5C3A, SPTA1, TECR, CASQ2, C5, PTCD3, MYOZ2, PHACTR4, MAGED1, ANK2, ACTG1, DPEP1, WWP2, MRPL41, AMBRA1, MYEF2, FN1, H1-5, DCTN1, UBAP2, NUP85, CCDC186, OXCT1, MCCC2, RAP2C, PTGR3, GIMAP8, FBN1, SERPIND1, TMEM14C, ARHGEF18, CYSTM1, COL6A2, THBS1, CDH2, COMMD3, MDH2, MRPL22, SRP68, GJA1, INPP5D, MT-ND5, CPT1A, RARS2, DDX19A, VKORC1L1, UHRF1, C1QA, RPS6KB2, PKP1, HNRNPL, GPX4, MTMR1, UACA, SAFB2, TNS2, TMEM33, EIF4G2, RPS11, SFN, FLNC, IVD, HHATL, SEC61A1, IQGAP1, MFN1, APOE, NES, ASAP2, MRPL50, ELAVL1, HSPG2, TINAGL1, POF1B, MOCS3, CARM1, MBL2, ERC1, COL6A6, MATR3, BAG3, MYO1C, RPL31, VWA5A, ERH, NRAP, VWA8, FABP3, FGG, SLC4A1, RHOT2, HACD1, ACAD9, AFG1L, RPL12, GNAI2, ITIH3, UNC45B, ATP1A1, DTNA, CMYA5, MSN, MYBPHL, APOA1, RANBP2, ITPR3, NDUFB3, PRKAR1A, ABCD1, UPP2, SCP2, CACNB2, CTNND1, RPS3A, EPN2, USO1, MT-ND2, NCOA6, SERPINE1, DNM1L, NUCKS1, MAPRE2, PAM, CREB1, DHRS7C, KIFC3, TJP2, ATP5MJ, CCT4, ATP6V0A1, SYNPO, NID1, RRBP1, COX20, VPS13A, CSNK1A1, UQCC1, COPB1, MRPL39, DCLK1, LAMC1, HNRNPH1, EIF3F, CCDC27, ATPAF1, CCT7, SUN2, EMC1, NDUFV3, MYBPC3, GPT2, ACSL6, SPTBN1, IPO5, LMNB1, CKAP4, EHBP1, RPL23, MYL3, COL3A1, DMD, HRAS, PHLDB1, COBL, EPPK1, ACTA2, HSDL2, COPG1, PRDX1, MICU3, FLNA, ITCH, CHD2, RABGAP1L, ATAD1, NDUFS2, DDX3X, SBF1, BAIAP2, FHOD3, CORO1A, LETMD1, SURF4, ARL8B, ME1, NOA1, ATP5MC1, LAMA5, HCFC1, IDH3G, CAPRIN1, SGCG, FERMT2, HARS1, CAV3, MTOR, TXLNB, PCLO, MTHFS, KEAP1, GPATCH2L, MKI67, CMPK1, NLRX1, AK4, MPP7, MGLL, INTS13, TRPV4, AFG2A, HSPD1, H1-0, CHCHD3, SPG7, GSDMD, THOP1, PDE6A, TBC1D10B, TENM3, PKM, NDUFA11, MT-CO1, PGM5, FYCO1, NNT, COL14A1, AP3S2, TOR1AIP1, ETFB, EIF3A, SAMM50, SPTAN1, CPT1B, FUBP1, TMEM259, ATP1B1, NDUFAF1, PGAM5, NRBP2, SLC4A7, DNAJA2, SQSTM1, ARHGEF17, CAPN1, UQCR11, MYH7, COX7A1, USP10, RAB6A, CAND1, KPNB1, CCT2, FGF13, HGS, GHITM, TSLIG1, TBC1D15, PDK1, ABLIM1, EIF3D, EIF3H, OGDH, PERM1, CTNNA1, PDIA6, SATB1, PTBP1, OPA3, GLRX5, SNRPD3, STRN, PDHX, XRRA1, NFAT5, SLC8A1, KPNA3, CFB, ARID1A, LIMCH1, CAMK2A, LNPEP, DPYSL2, CRNKL1, PELP1, CDIPT, CLASP2, ADCY6, SPTLC2, DDX5, UQCRB, FLOT2, NDUFS7, ATP6V0D1, RELCH, RABEP2, GAPDH, DNAJC11, RPL11, MRPL43, OBSCN, KCNK3, EIF4G1, YWHAZ, TFRC, MPZ, NEFL, MON2, ATP5F1B, PRKD2, OXSR1, DST, TIMM17B, NDRG2, STIM1, MBNL1, SLC25A31, CILP2, DNM1, H3C2, CACNB3, PPM1K, GLI2, MPV17, FIP1L1, MRPS22, DDX3Y, PSTPIP2, LMNB2, VIM, RBP4, BSN, NME2, NDUFB7, TRIM7, EPB42, PRKAR2A, COQ5, KCNH7, PLEKHO2, PPP1CB, LRRC40, ARNT, SNX2, ATP12A, NDUFV2, ACSS1, COQ6, SLC35F6, TUBG1, HMGN2, CNIH4, PAWR, CANX, EEF2, ERMP1, DGLUCY, PDCD6IP, SLC25A42, ZFP57, SAFB, ALDH18A1, TUBA1A, NDUFV1, EHBP1L1, ATP5F1A, EIF3C, ABCD3, TARS2, RPS26, GRN, COX7A2L, ARF4

Column: 44161_2023_294_MOESM10_ESM.xlsx-Sheet1-Human_gene_name
Genes (772): NDUFS5, KTN1, CKAP5, NDUFC2, NIPSNAP2, PPP1R3A, NOA1, AP2B1, GRN, SQSTM1, FLOT2, CPT1A, MYH1, SLC16A1, NDUFS2, C1QB, GLRX5, USP10, OGDH, TEFM, ATP1B1, LPL, ATP6V0D1, MYADM, DAD1, TMEM38A, TOR1AIP1, DARS2, MRPL43, FHOD3, ATP6V0A2, TFRC, RMDN2, NFAT5, DNAJA2, SCCPDH, DDX41, MOCS3, UBR4, ASAP2, RABGAP1L, ALDH18A1, UQCRB, SSPN, PTGR3, SLC4A3, LMF2, UQCRC1, NPPA, EEF2, ATP6V0A1, FHL2, AFG1L, RFTN1, COX7A1, SMC5, LUC7L2, RPS24, HPR, SERPINC1, PPP2R5B, DYSF, LEMD3, CMYA5, CTNNB1, ASPN, SPTLC2, ACACB, SAFB, FLOT1, BIRC6, CLASP1, DPEP1, HRAS, NDUFV1, RYR1, RPL7A, CLASP2, ANKRD13A, FYCO1, SREK1, PSMF1, PRKAR2A, RALY, XRN2, RIPOR1, MYH7B, YBX1, KIFC3, LMNA, MRPS10, SERPIND1, NID1, CCT3, MYBPC3, PXMP2, ECHDC2, CAP1, SAFB2, ATPAF1, TMEM143, KCNN3, CAV2, MPV17, SYNPO, IPO5, RBM26, FERMT3, GNB2, UQCR10, RPL27A, LMNB1, ACTN1, PGAM5, NLRX1, ZC3H13, NPM1, BAX, PRDX3, NNT, NBR1, SMURF1, RYR3, MYOZ2, ABCC9, RARS2, NEFM, NRAP, H1-5, EIF3H, MGST3, TMEM14C, CDC27, OXSR1, NDUFS4, AFG2A, ECM1, CYB5D2, CNOT9, DDX21, CRNKL1, DHRS7C, EIF3L, CDH2, LRRC59, LAMTOR4, ME1, MFN1, MACROH2A1, H1-2, TBC1D4, SLC25A20, PRKD2, SLC35A1, EIF4G2, COX6A2, RPL35A, MYL4, MCCC2, SAMM50, SOD2, ITIH2, ITIH3, MON2, AFG3L2, CCT8, TUBG1, GPD2, BAG3, HGS, HNRNPA3, KCNH2, CYB5R3, YKT6, ERLIN2, HAL, MYH7, MICU3, MRPL39, SUPV3L1, PDK1, HP1BP3, BLTP1, RPS15A, SLC2A4, DDX5, VDAC2, NUP155, CLU, COG5, CNTLN, TINAGL1, VCP, ERC1, PDE4DIP, GAPDH, ENO1, C1QA, TOP2B, DYNLL2, NUP107, HDAC10, EHD1, DCTN1, ACTG1, VWA8, AHSA1, SLC4A1, NRBP2, TLN1, SRSF10, ARFGEF1, RBM39, CDC42, ITM2B, FGG, NDUFB8, HSDL1, RELCH, USP24, PITPNM2, TMCO1, FBL, ECI1, GNPDA1, RPS13, TMEM259, UNC45B, NUMA1, EIF3F, OBSCN, NDUFV3, GJA3, ARCN1, RAB2B, CLINT1, PTCD2, PKM, SEC61A1, TENM3, HMGN2, TMA7, MMAA, ARID1A, LAMB2, BAIAP2, AGPAT3, IVD, COBL, LAMA5, LNPEP, RPS7, ALB, PSTPIP2, ANK3, APOE, HSPD1, JAGN1, COL15A1, ITPR3, NPM3, GPATCH2L, RALGAPA1, COL4A1, SLC27A1, KCNMA1, LGALS3BP, TECR, GET4, RPL12, EPB41L2, RPL26, SDR39U1, PDK2, NPRL2, CCT2, NCOA6, RPS6KB2, EPB41, MYH9, EEF1A2, FIP1L1, SURF4, COL6A1, NDRG2, COPA, CNOT1, PRKACA, PHACTR4, ELAVL1, MKI67, HSD17B8, PPP2R1A, GBA1, RPS14, HHATL, PAM, RANBP2, SFN, EPB41L5, AP2A2, NUCKS1, APOB, EPN2, CHD2, EIF3E, ENO3, UACA, IRF2BP1, VCL, SGCA, MYO1C, C1R, TBC1D10B, GPX3, FASTKD4, PFKM, ELN, CKAP4, IQGAP1, PRKAR1A, LAMA2, LONP1, F10, COPB1, ARHGEF18, ATAD1, FITM1, RPL31, SCAF8, NDUFB3, JPH1, CLTC, ADCY6, PKP4, ACTA2, ERH, RAB6A, RPS27A, EIF3G, CCT7, RPL13, MYL2, GSK3A, TLN2, HNRNPM, UQCC1, NUP160, SYNPO2L, ITCH, RHOT2, NPL, ART3, SPTA1, VPS13A, COPG1, LETMD1, AARS2, PDLIM5, NEBL, FBN1, COMMD3, ARF4, SNTB2, GLIPR2, RAB21, HSPA9, C5, DPH2, DVL1, CNIH4, SMTN, COQ10B, PARD3, SNX2, CMPK1, PTBP2, CDC23, CSF1, PCM1, CREB1, ECHS1, DLAT, LRPPRC, EIF4A1, TARS2, MRPS21, NPEPPS, MDH1, SERPINH1, DCLK1, RPL23, NUCLEOLIN, CAPN1, DHX9, HSP90AA1, AK4, UQCR11, COL14A1, CPT2, VTN, TRPV4, CANX, GUCY1B1, SCN5A, DPYSL2, OTUD4, NT5C3A, C1QC, AK1, NDUFB7, UBE3C, COX7A2L, PRPH, SLC25A42, MBNL1, SDCBP, CCPG1, KANK2, RHOT1, TBC1D1, LRBA, HK2, MYBPHL, TCP1, PLG, CARM1, TSLIG1, OPA3, MAPRE2, SERPINE1, SCP2, THBS1, SRP68, SFTPA1, PGM5, CSNK1A1, PTCD3, PRKACB, GJA5, SUN2, FGA, CAMK2A, RAB14, DDX19A, MTR, RPL11, HNRNPU, COL6A2, HNRNPK, ABCF3, HDLBP, KCNQ1, UBAP2, RPS2, NDUFB6, PLN, XPO5, INTS13, KPNA3, CTNNA1, RPS3A, HIRA, NUP188, RPN2, PRDX1, MTOR, DOCK9, SMARCC2, CAND2, PELP1, STK39, SLC8A1, GSN, LAMC1, ATP5MC1, SUCLG1, MCCC1, SIRT3, DNM1L, PPP1R12B, MDH2, CCT5, PABPC1, NEDD4L, CAT, AMBRA1, COPG2, RPL24, SNX3, MRPL22, TMEM33, LCLAT1, ERC2, EHBP1, PURA, EIF3D, SACS, RPL23A, AHCTF1, HNRNPL, PAWR, DNAJA3, GCOM1, ARFGEF2, ATP12A, COX20, COL6A6, CAND1, HSPA12B, NME2, PRXL2A, APPL1, INF2, GHITM, ABCB10, MATR3, EPPK1, CASQ2, DOCK1, STIM1, MYEF2, ANK2, CCT4, MRPS22, CAPZA2, COQ6, NCOA5, PARK7, MDP1, ARL8B, TNPO1, CYSTM1, NDUFAF1, BAG6, RYR2, GJC1, ERMP1, NUFIP2, EHD2, LMNB2, NACA, AKAP9, ACAD9, FCGR3B, ARHGEF17, EMC1, EHBP1L1, ACAA2, STOML2, JUP, ACSL6, CACNA1C, KIF16B, PI4KA, EPB42, SNRPA, HSDL2, EIF3B, HSPB1, KEAP1, THOP1, STRN, LRRC10, CSE1L, RRBP1, ST20-MTHFS, FLNC, SLC25A51, SLC35F6, KCNJ3, GOT2, MMS19, PHB1, SORBS1, HEXB, YME1L1, MTUS2, SLCO3A1, ETFB, SPTB, CDS2, C3, CFB, USO1, ACSS1, PRKAA2, SUCLG2, STAM, PICALM, DNAJC11, HK1, DLD, FAM171A2, YBX3, SMIM5, PCNT, CNN1, NES, PRKAG1, APOA1, RAC1, F5, PDIA6, SUN1, LAMB1, SGCG, FHOD1, EIF3C, CHCHD6, CUTC, PDCD6IP, RPS11, SNTB1, TH, NUP85, YWHAZ, SQOR, PIK3R4, PNP, USP25, NDUFAB1, NDUFV2, RABGEF1, SDHB, ATP1A1, ELP2, SPTBN1, EPN3, VKORC1L1, HCN4, GNAI2, NDUFS7, STAT5A, RPL27, LRRC40, MBL2, CORO1A, DNAJC19, EIF3A, NCBP1, CCT6A, TUBGCP2, AQP1, MRPL21, EEF1A1, RABEP2, PTGES2, CP, EIF3I, GCDH, PTBP1, KPNB1, DNTTIP2, PDHX, CDKN2AIP, KCNJ2, CHCHD3, KCND2, CAPRIN1, COQ5, SLC12A7, BAG2, ARHGAP18, GIMAP8, KCNJ5, COL3A1, DBT, MYO18A, COX7C, FLNB, TBC1D15, PON1, WWP2, RPS25, GLI2, INPP5D, POPDC2, SLIT1, VIM, TACC2, MPP7, HSPG2, FUBP1, ANAPC5, RPL6, OXCT1, CAV3, CILP2, ABCD3, XPO1, SBF1, AQP7, PDPR, EXOC6B, SERPINA3, HSP90B1, PPP1CB, MRPL50, AK3, UBE2D3, PHLDB1, RPN1, PCBP1, CACNB2, MED30, DST, MYOM1, CACNB3, MGLL, TXLNB, ITIH1, SPG7, PLSCR1, DSG2, DYNC1H1, NADK2, RPS26, EIF3M, SMG7, HNRNPH1, HSPB6, FERMT2, DYNC1LI1, OPA1, THBS4, ACAT1, PPM1K, NDUFA11, MVP, COL4A2, ANXA2, RPS18, MTDH, GPX4, PDE3A, PPP6R2, GJA1, HOMER3, MCM5, NDUFS8, FH, GPT2, TJP1, ATP2A1, CAV1, CDIPT, FRY, MYL3, AKAP5, ABCA8, SLC25A22, A2M, KMT2D, ANAPC7, VWA5A, COG7, GOLT1B, MACF1, FABP3, TNNI3, TECRL, PLCG2, KCNA5, ARNT, COX6C, MPZ, DNM1, COMMD7, RBP4, POPDC1, FITM2
